Paper: PMC3048569
Source: Rummagene, which extracts columns of genes from supplementary tables. Genes are given as human symbols even where the study used another organism, and not in the table's order.

Column: 1476-511X-10-31.nxml--Gene
Caption: for each sample was reverse transcribed into complementary DNA (cDNA), the cDNA was diluted **1**  Primers for real-time quantitative PCR analysisHO-1TNF-αIL-6α-SMATGF-β1MMP-2MMP-9SOCS1GAPDH
Genes (6): IL6, MMP2, HMOX1, GAPDH, MMP9, SOCS1
